Paper: PMC11027540
Gene lists read by software from the paper's tables and supplementary files (Rummagene). Names were converted to human gene symbols, whatever the organism studied; row order is not kept.

Column: 12912_2024_1904_MOESM1_ESM.docx-2-Factor
Genes (5): ATP5PF, F2, F3, F5, F7
